Paper: PMC9050318
Source: Rummagene, which extracts columns of genes from supplementary tables. Genes are given as human symbols even where the study used another organism, and not in the table's order.

Column: ABB2022-5997895.nxml--Proteins
Caption: compounds were molecularly docked with the screened core targets. The results are shown in **Table 1**  Binding energy values of core compounds of osthole and core targetsAKT1EGFRESR1HSP90AA1MAPK1MAPK3MAPK14RELASRCRXRA
Genes (10): EGFR, SRC, MAPK3, HSP90AA1, AKT1, RELA, MAPK1, RXRA, MAPK14, ESR1
